Paper: PMC6947649
Source: Rummagene, which extracts columns of genes from supplementary tables. Genes are given as human symbols even where the study used another organism, and not in the table's order.

Column: genes-10-00999.nxml--Protein
Genes (12): MTA2, SMCHD1, MBD3, ZNF445, SETDB1, ZFP57, ATRX, DNMT1, UHRF1, NLRP5, NLRP2, DPPA3
